Paper: PMC6323625
Source: Rummagene, which extracts columns of genes from supplementary tables. Genes are given as human symbols even where the study used another organism, and not in the table's order.

Column: mmc2.xlsx-Table_S9-Unnamed_4
Caption: was 1.53% (3,050/199,352) in UKBB, 7.04% (1,182/16,787) in EGCUT, and 25.35% (1,943/7,666) in PHB (**Table S1**)  Data S1. Tables S1–S15
Genes (43): FOCAD XPO1 CORO7-PAM16 ZBTB17 XYLT1 TCEA2 DNAJA3 POU3F2 C14orf132 SRARP FOXF2 HMOX2 GLIS2 PDZRN4 PUS10 RGS19 LAMP5 MCHR2 COMMD1 HACD4 PAK5 PEX13 DOK5 PRDM11 PAPOLG NMRAL1 CDH13 ANO3 REL FAM161A SLC5A12 HSPB7 VASN OPRL1 SANBR PAM16 CCT4 USP34 SPEN MATN2 EBF3 NFIA CDH18

Column: mmc2.xlsx-Table_S9-Unnamed_5
Caption: was 1.53% (3,050/199,352) in UKBB, 7.04% (1,182/16,787) in EGCUT, and 25.35% (1,943/7,666) in PHB (**Table S1**)  Data S1. Tables S1–S15
Genes (44): HMOX2 XPO1 SANBR PAK5 RGS19 PAM16 HACD4 XYLT1 NFIA CCT4 OPRL1 PEX13 PDZRN4 ZBTB17 REL MATN2 GLIS2 MCHR2 ANO3 DNAJA3 SPEN PAPOLG C14orf132 HSPB7 CORO7 FAM161A FOXF2 POU3F2 LAMP5 VASN CDH13 SRARP PRDM11 TCEA2 CDH18 AATF DOK5 NMRAL1 SLC5A12 PUS10 COMMD1 USP34 EBF3 FOCAD
